Paper: PMC11568219
Source: Rummagene, which extracts columns of genes from supplementary tables. Genes are given as human symbols even where the study used another organism, and not in the table's order.

Column: 41467_2024_54400_MOESM7_ESM.xlsx-supplementary_Fig_15-Unnamed_1
Genes (6): ACLY, ACOX1, ACSL4, CPT1A, FASN, HMGA1
